Paper: PMC11213477
Gene lists read by software from the paper's tables and supplementary files (Rummagene). Names were converted to human gene symbols, whatever the organism studied; row order is not kept.

Column: ajpgi.00104.2023.nxml-Table_1-Gene_Name
Genes (6): FASN LIPE CD68 ADORA2A BCL2 ATP2A2
